Paper: PMC8261504 (part 105 of 183)
Source: Rummagene, which extracts columns of genes from supplementary tables. Genes are given as human symbols even where the study used another organism, and not in the table's order.

Column: ADVS-8-2101458-s006.xlsx-S_Table_8_1_TCGA-Unnamed_70
Caption: Supporting Table 8.1  Click here for additional data file
Genes (1578): A4GALT, AARS1, ABCA1, ABCA9, ABCC3, ABHD3, ABLIM3, ACADSB, ACKR3, ACLY, ACO1, ACOT2, ACOX1, ACTN1, ACYP2, ADAM10, ADAMTS4, ADAMTSL1, ADAT1, ADCY2, ADCY3, ADCY5, ADCY7, ADGRB1, ADGRG1, ADGRG3, ADH1A, ADIPOQ, ADIPOR2, ADM, ADORA2B, ADRA1B, ADSS2, AEBP1, AFF3, AFF4, AFP, AGR2, AGT, AHNAK, AHNAK2, AHRR, AHSP, AJAP1, AK5, AKAP12, AKIRIN2, AKR1A1, AKR1C1, AKT1, ALAD, ALCAM, ALDH9A1, ALPK2, AMACR, AMIGO1, AMOT, AMOTL2, AMPD3, ANAPC4, ANG, ANGPTL4, ANKLE2, ANKRA2, ANKRD44, ANLN, ANXA1, ANXA2, ANXA3, ANXA6, AOPEP, AOX1, AP1M2, APH1A, APLP2, APOB, APOBR, APOH, APOL1, APOL3, APPBP2, ARFIP1, ARHGAP10, ARHGAP11A, ARHGAP21, ARHGAP25, ARHGAP35, ARHGAP5, ARHGDIG, ARHGEF10, ARHGEF18, ARHGEF3, ARL4C, ARSA, ARSK, ASCL1, ASIC1, ASIP, ASTN2, ATF3, ATG12, ATM, ATP11A, ATP2A2, ATP2B1, ATP2B4, ATP2C2, ATP5F1D, ATP5MJ, ATP6V0C, ATP6V1C1, ATP9A, ATRN, ATXN7, AURKA, AUTS2, AZGP1, B3GAT3, B3GNT9, B4GALT1, BAIAP3, BANK1, BARD1, BASP1, BBC3, BCAR3, BCAT1, BCKDHB, BCL2, BCL2L1, BCL2L11, BCL3, BCL7B, BEND5, BET1, BEX3, BFSP1, BGN, BHMT, BLCAP, BLM, BMP4, BMP5, BMP8A, BMPR1A, BRCA1, BRCA2, BRD2, BRD3OS, BRPF3, BTG2, BTK, BUD31, BZW1, C1QA, C1QBP, C1orf54, C2CD2L, CA2, CACNB1, CACNB3, CADPS2, CALB1, CALM3, CAMK2A, CANX, CAPN15, CAPN7, CAPNS1, CAPS, CASP9, CAV1, CBLB, CBX3, CCDC50, CCL13, CCL3, CCL4, CCL5, CCL7, CCL8, CCNA1, CCNB1, CCNB2, CCND3, CCNE2, CCNG1, CCPG1, CCR1, CCR2, CCR5, CCR7, CCT2, CCT5, CD1B, CD200, CD24, CD27, CD3D, CD3E, CD47, CD52, CD5L, CD68, CD7, CD79B, CD82, CD86, CD8A, CDC20, CDC20B, CDC42, CDH13, CDK1, CDK4, CDKN1B, CDKN2A, CDKN2C, CDKN3, CDS2, CDX2, CEBPA, CEBPG, CELA2A, CELSR2, CEMIP2, CENPN, CENPW, CEP41, CEP57, CEP63, CEP68, CES1, CHPT1, CHST15, CIITA, CITED4, CKS1B, CLCA2, CLCN4, CLCN7, CLDN11, CLDN7, CLEC4G, CLIC4, CLP1, CMA1, CNN1, CNTNAP1, COIL, COL1A1, COL1A2, COL4A1, COL4A2, COL4A5, COL5A2, COL6A3, COL8A2, COMMD3, COMP, COPA, CORO1A, CORO1C, COX11, COX4I1, COX6A1, COX6B1, COX6B2, COX7A1, COXFA4L2, CP, CPA3, CPE, CPEB3, CPNE3, CPQ, CPSF1, CPSF4L, CPSF7, CPVL, CRACDL, CRAT, CRB3, CREBBP, CREG1, CRIP2, CRISPLD2, CRMP1, CRYAB, CRYM, CSF2, CSGALNACT1, CSNK1E, CSNK2A1, CSRNP1, CSRP1, CST3, CTBP1, CTC1, CTNNB1, CTNS, CTSB, CTSD, CTSV, CUX1, CWC25, CWF19L2, CX3CR1, CXADR, CXCL10, CXCL12, CXCL13, CXCL14, CXCL16, CXCL3, CXCL6, CXCL8, CXCR4, CYB561D1, CYB5A, CYB5B, CYP1A2, CYP2B6, CYP2D6, CYP7B1, DAB2, DAB2IP, DAPK3, DAPP1, DBF4, DBI, DCLK1, DCLK2, DCP2, DCTN2, DDHD1, DDX1, DDX17, DDX21, DDX39A, DEFB1, DENND10, DEPDC5, DHODH, DHRS3, DHRS4L2, DHX15, DIAPH1, DIO1, DLC1, DLD, DLK1, DMD, DMKN, DNAH1, DNAJB4, DNAJB5, DNAJB9, DNAJC3, DNTT, DOCK2, DOCK4, DPEP2, DPYD, DPYSL3, DRC3, DRD3, DSG1, DSP, DTL, DUSP10, DUSP22, DUSP5, DUSP6, DYRK1A, E2F8, EBLN2, ECI1, ECM1, ECM2, ECSIT, EEF1D, EEIG1, EFEMP1, EFNA3, EGF, EGFR, EGR1, EHBP1, EHD4, EHF, EHHADH, EIF3D, EIF3J, EIF5A, ELANE, ELAPOR1, ELAVL1, ELF3, ELK1, ELL, ELOVL6, EMID1, EML6, EMP3, EMX2, ENAH, ENDOD1, ENDOG, ENO1, ENPP2, EPB41L2, EPHA1, EPHA8, EPHB3, EPHX1, ERBB2, ERCC1, ERCC5, ERH, ERMP1, ERRFI1, ESCO2, ESRRG, ESYT1, ESYT3, ETHE1, ETS1, ETS2, EVI2A, EXOSC5, EXOSC8, EZH2, F11R, FABP4, FABP6, FADS1, FAM117A, FAM178B, FAM43A, FARS2, FAS, FASLG, FASN, FBXO2, FBXO42, FBXO5, FCGR2B, FERMT1, FERMT2, FERRY3, FES, FEZ1, FFAR4, FGF13, FGF19, FGF2, FGF7, FHL2, FN1, FNDC8, FOSL1, FOXB1, FOXD1, FOXL2, FOXM1, FRAT1, FSCN1, FSCN2, FST, FUS, FUT9, FXR1, FYN, FZD2, FZD6, FZD8, G0S2, G2E3, GAB2, GABBR2, GABRG3, GADD45A, GADD45G, GAL, GAL3ST4, GALK1, GAS2, GBP1, GCN1, GCOM1, GCSH, GDI2, GFPT1, GFUS, GGT1, GHITM, GHSR, GJA1, GJB5, GJD3, GKN1, GLB1L2, GLI3, GLRX5, GLUD1, GM2A, GNA15, GNAI3, GNE, GNG4, GNG7, GNPAT, GNPDA1, GNPNAT1, GNS, GOLM1, GOSR2, GP6, GPANK1, GPAT4, GPATCH4, GPCPD1, GPD1, GPHN, GPM6A, GPR65, GPR84, GPX7, GRAP2, GRB14, GREM1, GRHL3, GRIN1, GSE1, GSK3B, GSN, GSTA5, GSTK1, GSX2, GZMB, H2AC18, H2AC25, H2AX, H2AZ2, H2BC14, H2BC5, H2BC9, H3-3A, H3C14, H4C2, H4C3, H4C8, HABP2, HACD3, HACE1, HADHA, HAND2, HAO1, HAPLN2, HARS1, HAS2, HAUS1, HAUS5, HBP1, HCK, HDAC10, HEBP2, HEPH, HERC4, HES5, HFE, HIKESHI, HLA-DMB, HLA-DPB1, HLA-DRB1, HLA-DRB3, HLF, HMGCR, HMGCS2, HMGN2, HNF1A, HOMER1, HOXA5, HOXD10, HPX, HRAS, HSD17B4, HSD3B2, HSPD1, HTR1B, HTRA3, HUS1, HYOU1, IBTK, ICAM1, ID1, IDO1, IER2, IER3, IER5, IFI16, IFI44L, IFI6, IFIT1, IFIT5, IFITM2, IFNA10, IFNA6, IFNA7, IFNB1, IFT57, IGF1R, IGF2BP1, IGF2R, IGFBP4, IGFBP7, IGSF1, IGSF3, IL12RB2, IL13RA1, IL13RA2, IL15RA, IL18, IL1B, IL2, IL21R, IL33R, IL4I1, IL4R, IL6, ILF3, ILK, IMPA2, INA, INPP5A, INPP5E, INPP5J, INS, IRAK1, IRAK2, IRAK3, IRAK4, IRF4, IRF6, IRF9, IRS1, IRX5, ITGA7, ITGA8, ITGAE, ITGB1, ITGB6, ITGB8, ITIH4, ITIH5, ITM2A, ITPR3, IVD, JADE1, JADE2, JAM3, JAML, JTB, JUN, JUND, KALRN, KANK4, KAT2A, KAT7, KCNAB2, KCNE3, KCNJ2, KCNJ9, KCNS3, KCTD14, KDELR2, KIAA2013, KIDINS220, KIF20A, KIF23, KIF3B, KIFAP3, KL, KLC1, KLF10, KLF2, KLF6, KLF9, KLHL5, KRABD3, KRR1, KRT16, KRT18, KRT19, KRT6A, KRT7, KRT78, KRT79, KRT81, KRTAP5-8, KSR1, LAMB1, LAMB3, LAMC1, LAMTOR5, LAPTM4B, LAT, LBP, LCN2, LDB3, LDLR, LEMD3, LEPR, LGALS1, LGALS3, LGALS9, LGALSL, LIF, LIFR, LIG1, LILRA5, LILRB5, LIMK1, LIPE, LIPH, LIX1, LLPH, LMTK2, LONP1, LOXL1, LPAR5, LPGAT1, LRP8, LRPPRC, LRR1, LRRC15, LRRC3, LSM1, LSM4, LTBP4, LUM, LY75, LY96, LYRM2, MAF, MAFA, MAFG, MALT1, MAN1A1, MAN2A2, MAP2K1, MAP2K5, MAP3K5, MAP3K7, MAP4K4, MAP7, MAPK11, MAPK12, MAPK13, MAPK4, MAPK9, MAPKAPK2, MARCKS, MAT2B, MBD2, MBD3L1, MBOAT7, MCAM, MCF2L, MCL1, MCTS1, MDK, MDP1, MED12L, MED31, MELK, MERTK, MFAP5, MGMT, MGST3, MIB1, MKKS, MKRN1, MLH1, MLPH, MLST8, MMD, MMP1, MMP10, MMP14, MMP2, MMP7, MMP8, MMP9, MMRN2, MOB3A, MORC1, MPC1, MPO, MPP1, MRGPRF, MRPL18, MRPL48, MRPS21, MSH3, MSN, MST1R, MSX2, MT1E, MT1F, MTCH2, MTCL1, MTDH, MTO1, MTR, MUC20, MYB, MYBL1, MYBL2, MYBPC3, MYH1, MYH11, MYH4, MYL11, MYLIP, MYLK, MYO15A, MYO1F, MYOF, NAA15, NAGS, NANOG, NAPA, NAT2, NAV2, NAXD, NBEA, NCALD, NCAM1, NCOA2, NCOA3, NCOR1, NDC80, NDN, NDRG1, NDUFA6, NDUFB6, NDUFC2, NDUFS4, NDUFS6, NDUFV1, NECTIN2, NEK7, NELFA, NEMP1, NEURL1B, NEURL4, NF1, NFE2L2, NFKB2, NFKBIZ, NHLRC2, NID2, NIPAL3, NIPBL, NKIRAS2, NKTR, NLGN1, NLRC3, NLRP3, NME1-NME2, NMU, NNAT, NNMT, NOAZFP, NOP16, NOP56, NOS2, NOTCH1, NPAS2, NPAS3, NPAT, NPB, NPC1, NPC2, NPM1, NPNT, NPY1R, NR1D2, NR3C1, NRAS, NRCAM, NRIP1, NRN1, NRP2, NTAN1, NTF4, NTRK1, NTSR1, NTSR2, NUAK1, NUBP1, NUCB2, NUCKS1, NUDT1, NUDT3, NUP160, NUP43, NUSAP1, NXPE3, NXPE4, OCA2, OCEL1, OCLN, OCM2, ODAPH, OGA, OGG1, OLA1, OR1N1, OR2A42, OR4N2, OR51A7, OR51F2, ORAI2, ORC1, ORC2, OSBPL11, OSBPL5, OSMR, P2RX5, PA2G4, PACSIN2, PADI1, PAFAH1B3, PAK1, PAK4, PALM2AKAP2, PAPOLB, PAPPA, PARM1, PARP2, PATZ1, PAX6, PAX8, PBX3, PCBP2, PCF11, PCK2, PCLAF, PCLO, PCYT1B, PDCD2, PDCD6IP, PDE1A, PDE1B, PDE4D, PDGFA, PDGFD, PDHX, PDK4, PDLIM1, PDLIM3, PDXDC1, PEBP1, PELI1, PELI2, PER1, PER2, PER3, PEX1, PEX2, PEX3, PFDN2, PFKFB3, PGAM1, PGLS, PGP, PHB2, PHC1, PHF11, PHGDH, PHKB, PHLDA1, PHLDA2, PHLDB2, PHTF2, PI4K2A, PICALM, PIEZO2, PIK3CB, PIK3CG, PIK3R1, PIK3R6, PIM1, PIM3, PIP4K2A, PIP4K2B, PKIA, PKP1, PLAT, PLCB1, PLCB4, PLCG1, PLCL2, PLD1, PLEKHA2, PLEKHA5, PLEKHB2, PLEKHG2, PLG, PLIN2, PLK1, PLK2, PLOD2, PLOD3, PLS3, PLXNC1, PMEPA1, PMP2, PMVK, PNPLA2, PNPLA6, PNPO, PODXL, POLA1, POLB, POLD3, POLH, POLR1E, POLR2F, POLR2H, POLR3D, POMC, POSTN, POU3F1, PPARGC1A, PPFIBP1, PPL, PPM1D, PPM1K, PPM1M, PPP1R15A, PPP1R3C, PPP1R8, PPP2CB, PPP2R2A, PPP2R2C, PPP2R5A, PPP2R5D, PPP4R4, PRC1, PRDM1, PRDX1, PRDX3, PRDX6, PRELP, PRIM1, PRIM2, PRKAA2, PRKAR1B, PRKCA, PRKCE, PRKCG, PRL, PRMT1, PRMT5, PROS1, PRPF18, PRR7, PRRC2A, PRRC2B, PRRG4, PRSS3, PRUNE1, PRUNE2, PRXL2A, PSEN1, PSIP1, PSMA5, PSMA7, PSMB10, PSMB2, PSMB4, PSMB8, PSMC3, PSMC5, PSMC6, PSMD11, PSMD14, PSMD2, PSMD3, PSMD6, PSMD7, PSMD8, PSME1, PSME2, PSMF1, PSMG1, PTBP3, PTEN, PTGDS, PTGER4, PTGFRN, PTGS2, PTK7, PTMS, PTP4A1, PTPN2, PTPRC, PTPRCAP, PTPRG, PTPRN2, PTPRZ1, PTS, PTTG1IP, PUM2, PWP2, PXN, QDPR, QKI, QRSL1, RABEPK, RABGAP1L, RAC1, RAD21, RAD50, RAD51AP1, RAD51D, RAD54B, RAD54L, RAF1, RALA, RALYL, RAMP3, RANBP9, RANGAP1, RAP1B, RAP2A, RAPGEF3, RAPH1, RARG, RARRES1, RASA3, RASAL1, RASGRP1, RASGRP3, RASSF4, RASSF9, RBBP7, RBM33, RBM34, RBM6, RBMS1, RBPJ, RBX1, RCHY1, RCN3, RCOR3, RELA, RESF1, RFC4, RFWD3, RGS19, RGS2, RGS4, RHOA, RHOB, RHOD, RHOG, RHOU, RIDA, RIF1, RIMBP2, RIMKLA, RNASEH2B, RNASEL, RNF26, RNF4, RNH1, ROBO3, RPA2, RPL10L, RPL18, RPL18A, RPL22L1, RPL24, RPL27, RPL3, RPL35A, RPL39, RPL5, RPN2, RPP40, RPRD1A, RPRD1B, RPS16, RPS2, RPS27, RPS29, RPS3, RPS3A, RPS6, RPS6KA2, RPS6KC1, RPS8, RPSA, RRAGD, RRBP1, RSL1D1, RSL24D1, RSPO3, RTN3, RTN4, RUNX1T1, RUNX2, RUVBL2, RXRA, RYBP, RYR2, S100A11, S100A12, S100A8, S100A9, S100P, S1PR1, S1PR2, SAA1, SAC3D1, SACK1B, SAMD1, SAMD10, SAR1A, SAT1, SAXO6, SBDS, SCD, SCML1, SCRT1, SDSL, SEC24B, SEC62, SEH1L, SEMA3C, SEMA6A, SERF1A, SERPINA11, SERPINB3, SERPINE2, SERPINF1, SERPINI1, SESN2, SFI1, SFPQ, SFXN5, SGCA, SGCG, SGPL1, SH2B2, SH2D2A, SHC1, SHMT2, SIAH1, SIAH2, SIGLEC5, SIM1, SIN3B, SIRT3, SIVA1, SIX2, SKI, SKP2, SLA, SLC11A2, SLC13A3, SLC16A1, SLC16A2, SLC16A3, SLC16A8, SLC17A7, SLC18A2, SLC19A1, SLC1A5, SLC20A2, SLC25A28, SLC25A32, SLC25A46, SLC29A1, SLC2A3, SLC30A10, SLC31A2, SLC34A3, SLC35E2B, SLC37A4, SLC39A14, SLC3A2, SLC4A1, SLC50A1, SLC6A2, SLC6A4, SLC6A8, SLC7A11, SLC7A2, SLC7A5, SLC7A8, SLIT2, SLPI, SMAD2, SMAD7, SMARCE1, SMC2, SMIM14, SMNDC1, SMOC2, SMOX, SMPD2, SNRPB2, SNRPD1, SNRPE, SNTA1, SNX4, SNX5, SOCS2, SOHLH2, SON, SORBS2, SOX10, SOX12, SOX17, SOX18, SOX4, SOX5, SOX9, SP110, SPA17, SPACA9, SPAG11B, SPAG5, SPARC, SPEF1, SPOCK1, SPOCK2, SPOCK3, SPOP, SPRY4, SPSB1, SPSB2, SPTBN4, SRC, SREBF1, SRF, SRGN, SRPX, SRSF1, SRSF10, SRSF2, SRSF3, SRSF7, SSBP1, SST, SSX1, ST3GAL1, ST7, STAB1, STAB2, STARD7, STAT1, STAT3, STC2, STEAP1, STIL, STING1, STIP1, STK32A, STK32C, STMN1, STOM, STOML2, STRAP, STRIP1, STS, STX3, STX4, SULT1A3, SUMF1, SV2B, SYNE3, SYNGR3, SYNJ1, TAF1C, TAF1D, TAF5, TAF5L, TAGLN, TAGLN2, TAL1, TAP1, TAP2, TAX1BP1, TBKBP1, TBL1XR1, TCF19, TCF3, TCF7L1, TDG, TDRD1, TESC, TESMIN, TFPI2, TGFB1, TGFB1I1, TGFBR1, TGFBR3, THBD, THRA, THY1, TIAM1, TIMELESS, TIMM10, TIMM50, TIPRL, TJP1, TJP2, TLE1, TLNRD1, TLR2, TM7SF2, TM9SF4, TMCO1, TMED2, TMEM106C, TMEM17, TMEM268, TMEM41A, TMEM45A, TMOD3, TMPRSS2, TNF, TNFAIP2, TNFAIP8, TNFRSF10B, TNFRSF1A, TNFRSF1B, TNFRSF25, TNIK, TNMD, TNPO1, TNRC6A, TNS1, TOE1, TOP2A, TOPBP1, TOR1AIP2, TOX2, TP53, TP53INP1, TP53RK, TPI1, TPM2, TPM4, TRAF2, TRAM2, TRAPPC13, TRH, TRIB2, TRIM21, TRIM22, TRIM33, TRIM5, TRIM8, TRMT61B, TRO, TSC2, TSC22D1, TSC22D3, TSHZ3, TSPAN13, TSPAN8, TTK, TTLL11, TTPA, TTR, TUBAL3, TUBB3, TUBB4B, TUBGCP4, TUBGCP5, TUG1, TWIST2, TXNIP, TXNRD2, TYMP, TYMS, TYROBP, UBC, UBE2C, UBE2D2, UBE2V2, UBR2, UBR3, UBXN4, UCP2, UGCG, UGT1A9, UGT2B15, UGT2B7, UGT3A1, ULBP3, UNC13B, UNC5A, UNC93B1, UNG, UPB1, UQCRC1, UQCRH, USP14, UTP4, UTS2R, VAMP5, VCAM1, VCAN, VCL, VDAC1, VDAC2, VIP, VKORC1, VLDLR, VPS13B, VPS37B, VPS54, VTA1, VWA5A, WASF2, WASHC3, WASHC4, WDFY1, WDHD1, WDR43, WDR45B, WDR81, WEE1, WFDC1, WNT2, WNT5B, WNT7B, WRAP53, WSB2, WSCD1, WWOX, XBP1, XCL2, XPO1, XRCC6, YBX3, YES1, YKT6, YWHAZ, ZBED4, ZBTB5, ZC3H3, ZFP36, ZMIZ1, ZNF148, ZNF222, ZNF23, ZNF263, ZNF292, ZNF341, ZNF358, ZNF483, ZNF519, ZNF589, ZNF594, ZNF721, ZNF83, ZPLD1, ZYX

Column: ADVS-8-2101458-s006.xlsx-S_Table_8_1_TCGA-Unnamed_71
Caption: Supporting Table 8.1  Click here for additional data file
Genes (1589): A1CF, AATF, ABCA6, ABCA8, ABCC3, ABCF2, ABCG1, ABCG2, ABHD2, ACADSB, ACADVL, ACKR1, ACKR3, ACP1, ACSL1, ACSL5, ACTA1, ACTG2, ACTN2, ACYP1, ADA, ADAM10, ADAM17, ADAM8, ADAM9, ADAMTS7, ADCY5, ADCY6, ADCY9, ADGRE1, ADGRL2, ADH1C, ADK, ADORA2B, ADRA1A, ADRA2B, ADRM1, AEN, AFAP1, AFAP1L2, AFF2, AFG2B, AGAP1, AGK, AGO2, AGRN, AGT, AHCYL1, AHCYL2, AHNAK, AHNAK2, AK5, AKR1C1, AKR7A2, ALAS2, ALCAM, ALDH3A1, ALMS1, ALOX12B, ALOX5AP, AMY1A, AMY2A, ANGPTL4, ANK3, ANKRD1, ANKRD2, ANKRD35, ANXA3, AOPEP, AP1B1, AP1G1, AP1S2, AP2S1, AP3M1, AP3S1, AP4E1, API5, APLN, APLNR, APLP1, APOA4, APOBEC3B, APOE, AQP9, ARAF, AREG, ARF5, ARHGAP26, ARHGAP31, ARHGDIA, ARHGDIB, ARHGEF2, ARNT2, ARPC4, ARRB2, ARRDC2, ARSB, ASAP1, ASF1B, ASH2L, ASPH, ASS1, ATF7, ATG14, ATG2A, ATL3, ATM, ATP1B1, ATP2A1, ATP2B1, ATP5F1A, ATP5F1C, ATP5MC1, ATP5MC2, ATP6V0C, ATP6V0D2, ATP6V1B2, ATP6V1C1, ATXN1, BARD1, BBC3, BCAM, BCAT1, BCKDHA, BCL11A, BCL2, BCL2L1, BCL3, BCL6, BCOR, BEX1, BEX4, BGN, BHLHE22, BHLHE40, BIRC3, BIRC5, BLNK, BLVRB, BMP6, BPNT2, BST1, BTBD3, BTG1, BTK, BUB1, BUB1B, BUB3, BYSL, C17orf58, C19orf25, C19orf53, C1QB, C1QBP, C1QC, C1QTNF1, C1QTNF6, C2, C3orf52, C5orf15, C6orf58, C8G, CA12, CACNA2D4, CACNB4, CADPS, CADPS2, CALB1, CALHM5, CALM1, CAMK2A, CAMK2N1, CANT1, CAP1, CAPN6, CARD11, CARNS1, CASK, CASP4, CASP8, CAST, CATSPERG, CAV1, CAVIN2, CAVIN3, CBLB, CBX1, CBX2, CCDC125, CCDC144A, CCDC184, CCK, CCL4L1, CCN2, CCN5, CCNB1, CCND2, CCNE2, CCNG1, CCNG2, CCR7, CCSAP, CCT4, CCT6A, CD151, CD200, CD22, CD276, CD2BP2, CD302, CD34, CD38, CD3E, CD3G, CD5, CD53, CD55, CD74, CD80, CD81, CD83, CDC27, CDC34, CDC50A, CDC5L, CDC6, CDCA3, CDCA7, CDH1, CDH13, CDK1, CDK4, CDK6, CDKL5, CDKN1B, CDKN2B, CDKN2C, CDR2, CDT1, CDX4, CELA2B, CELSR1, CENPA, CENPF, CENPL, CENPM, CENPN, CENPV, CEP112, CEP128, CEP135, CEP57, CEP70, CERS4, CERS6, CES1, CETN2, CFHR3, CHAF1A, CHD1, CHDH, CHL1, CHLSN, CHPT1, CIART, CIRBP, CIT, CKAP5, CKS1B, CLASP2, CLDN1, CLEC4A, CLEC4M, CLGN, CLIP1, CLIP4, CLMP, CLTA, CMAS, CMPK1, CNPY2, CNR2, COA6, COL11A1, COL15A1, COL1A1, COL1A2, COL23A1, COL4A2, COL6A3, COL8A1, COL9A3, COMT, COPA, COPB2, COPS5, CORO1A, COTL1, COXFA4L2, CP, CPA3, CPE, CPEB4, CREB5, CREM, CRKL, CRYZL1, CSF1, CSF2, CSF3, CSGALNACT1, CSNK2B, CSRNP1, CSRP2, CST6, CSTF2, CTNNA1, CTPS1, CTSA, CTSB, CTSD, CTSE, CTSG, CTSV, CTTNBP2NL, CUL1, CX3CL1, CXCL2, CXCL3, CYB5D1, CYC1, CYCS, CYFIP1, CYP1B1, CYP24A1, CYP26A1, CYP26B1, CYP2A6, CYP2E1, CYP4A11, CYP4F3, CYP7A1, CYSLTR1, CYTH3, DAB2, DAPK3, DCP1B, DCP2, DCTN3, DCUN1D4, DCXR, DDAH2, DDB2, DDIT4, DDX1, DDX39A, DDX3X, DDX46, DEFB4A, DEPDC1B, DESI1, DFFA, DGKD, DGKG, DHCR7, DHRS2, DHRS7, DIDO1, DISP1, DKK1, DLAT, DLK1, DNAJB2, DNAJC18, DNAJC27, DNASE2, DNM1, DNMBP, DNPH1, DOCK3, DOCK9, DRAXIN, DRC1, DRD5, DSC3, DSP, DST, DSTYK, DTL, DUSP1, DVL2, DYRK4, E2F1, EBAG9, ECD, ECI1, ECRG4, EDRF1, EEF1A1, EEF1E1, EFNA4, EFNB2, EGF, EGFR, EGR1, EGR2, EHBP1, EI24, EIF2AK1, EIF2S1, EIF4EBP1, EIF6, ELAPOR1, ELF2, ELF3, ELF4, EMC1, EMC2, EMILIN2, EMP3, ENDOD1, ENPP1, ENPP2, EOMES, EPS8, EPS8L2, EPSTI1, ERCC1, EREG, ERG28, ERICH6, ERN1, ERO1A, ESD, ESR1, ETF1, ETFA, ETS1, EVL, EXOC3L1, EXOSC4, EXT1, EXTL2, EZH2, F2R, F3, FABP5, FABP7, FADS2, FAIM2, FAM162A, FAM168A, FAM241A, FANCE, FANCG, FANCI, FAP, FAR1, FARSB, FBN1, FBN2, FBP1, FBXL14, FBXL19, FBXO3, FCER1G, FCGR3A, FCGRT, FCN1, FDFT1, FDPS, FDX1, FEN1, FEZ2, FGB, FGD1, FGF12, FGF13, FGF19, FGF2, FGF22, FGF5, FGL2, FHIT, FHL1, FHL2, FJX1, FKBP11, FKBP1A, FLI1, FLNB, FMOD, FMR1, FNDC1, FNIP1, FOS, FOSB, FOXA1, FOXD1, FOXM1, FOXO3, FRAT1, FRAT2, FRK, FSCN1, FST, FTSJ3, FURIN, FXR1, FXYD1, FXYD2, FXYD5, FYN, FZD10, FZD4, G6PC1, G6PC2, GAB2, GABARAPL1, GABARAPL2, GABRE, GABRR1, GADD45A, GAGE4, GAK, GALNT14, GALNT3, GALNT4, GALNT7, GALNT9, GALR1, GALT, GAP43, GARIN5A, GART, GAS1, GAS2, GAS7, GATD3, GBP1, GCLC, GCNT3, GDF15, GDI2, GEM, GGCT, GGTA1, GHR, GID8, GIMAP6, GIT1, GJB3, GJC1, GK, GLA, GLRX, GLS, GMIP, GMPR, GNA11, GNA13, GNAI3, GNAL, GNAQ, GNB1, GNG10, GNG2, GNG7, GOLGA4, GOT2, GPALPP1, GPAM, GPD2, GPI, GPR162, GPR18, GPR183, GPR87, GPRC5A, GPSM1, GPX4, GRAMD1A, GRIK2, GRIP1, GRK2, GRN, GSK3B, GSN, GSR, GSTA4, GTSF1L, GZF1, GZMB, H2BC11, H2BC13, H2BC17, H3-3A, H3-3B, H3C10, H3C13, H4C3, H4C5, H4C8, HACL2, HAT1, HAUS2, HBS1L, HDAC6, HDAC7, HDGF, HDLBP, HEATR1, HELZ2, HEPH, HEY1, HGD, HGF, HIVEP2, HLA-C, HLA-DPA1, HLA-DPB1, HLA-DQA1, HLA-DRB4, HLA-DRB5, HLTF, HMCES, HMGA1, HMGB1, HMGCR, HMGN4, HMMR, HMOX1, HNRNPA1, HNRNPA2B1, HNRNPD, HNRNPH1, HNRNPM, HOPX, HOXA1, HOXA4, HOXB5, HOXC13, HPCA, HPGD, HPN, HSD17B11, HSF5, HSP90B1, HSPA1A, HSPA4L, HSPA6, HSPA8, HTR2B, HUNK, IBSP, ICAM2, ICOS, ID2, ID3, IDH2, IDI1, IER2, IER3, IFI27, IFI30, IFI35, IFIT1, IFITM2, IFNA7, IFNA8, IFNG, IFRD1, IFT46, IGF2BP1, IGF2R, IGFBP2, IGFBP3, IGFBP5, IGL, IL13RA1, IL1R1, IL22RA1, IL24, IL2RA, IL2RG, IL3RA, IL6, IL6ST, IL7R, INCENP, INPP5F, INS, INSIG1, INSL4, INTS7, IPCEF1, IQGAP1, IQGAP2, IQSEC2, IRAK1, IRAK3, IRAK4, IRF7, IRGM, IRS1, IRS4, IRX1, ISG20, ISYNA1, ITGA2, ITGA8, ITGAD, ITGAV, ITGAX, ITGB1BP1, ITGB5, ITM2A, ITPR2, ITPR3, JAK3, JAKMIP2, JCHAIN, JMY, JRKL, JUN, KAT6B, KAT8, KCNAB2, KCNH2, KCNH4, KCNJ10, KCNK1, KCNK2, KCNN4, KCP, KCTD14, KDM5B, KHSRP, KIAA0232, KIF11, KIF14, KIF21B, KIF4A, KIN, KIR2DS4, KLF10, KLF4, KLF5, KLF6, KLF9, KLHDC3, KLHL3, KLHL9, KLK10, KMT5B, KPNA2, KPRP, KRABD3, KRAS, KRT2, KRT25, KRT3, KRT6B, L1TD1, L3MBTL1, LAD1, LAMA1, LAMA5, LAMB1, LAMC2, LAMP5, LAPTM4B, LARS2, LDLR, LEF1, LEFTY1, LGALS9, LHFPL2, LHX5, LIG1, LIMS1, LIPE, LIPG, LIPT1, LMNA, LNPEP, LOXL1, LPCAT4, LPL, LRATD2, LRG1, LRIG3, LRP5, LRPPRC, LRRC17, LRRC40, LRRN2, LSM3, LSM5, LSS, LTA4H, LTBP1, LTBP2, LTN1, LTO1, LUM, LXN, LYSMD1, LYZL6, MAB21L1, MAB21L4, MACROD1, MAFB, MAG, MAGEA3, MAGED1, MAGEH1, MAGOH, MALL, MALT1, MAML2, MAN2C1, MAP1B, MAP2K2, MAP2K3, MAP3K9, MAP4K1, MAPK1, MAPK14, MAPK3, MAPK8IP3, MARCKS, MAST1, MBNL3, MBOAT1, MCM2, MCM7, MDC1, MDM2, ME1, ME3, MED1, MED30, MEF2C, MEF2D, MEGF9, MESD, MET, MFAP5, MFGE8, MIA2, MICA, MINDY1, MLLT3, MMP10, MMP15, MMP9, MOBP, MOGS, MORC3, MORN2, MORN4, MOXD1, MPC2, MPI, MR1, MREG, MRPL20, MRPL42, MRPS31, MS4A2, MSH6, MSI2, MSMO1, MTF2, MTHFD1L, MTMR9, MTOR, MTREX, MTUS2, MUC1, MUC3A, MX1, MXD1, MXRA8, MYB, MYBPC1, MYD88, MYDGF, MYH10, MYH7, MYH7B, MYLIP, MYLK, MYO15B, MYO18A, MYO1F, MYO7A, MYT1, NAAA, NAGK, NAGS, NAP1L1, NARS1, NASP, NAV1, NBEA, NCKAP1L, NCOA1, NCOA7, NCSTN, NDC80, NDRG1, NDUFA12, NDUFA7, NDUFC1, NDUFS1, NDUFS2, NDUFS4, NECTIN4, NEFL, NELFB, NELFE, NEMP1, NETO2, NFE2, NFE2L3, NFKBIA, NFKBIE, NFKBIZ, NFYB, NHLH1, NHLRC2, NHP2, NIBAN2, NISCH, NKTR, NKX2-5, NKX3-1, NLN, NLRP1, NMB, NME3, NMNAT1, NOD2, NOL12, NOP53, NOP56, NOTCH1, NOVA2, NPC1, NPIPB3, NPM1, NPR2, NPTX2, NPW, NR0B2, NR1I3, NR4A1, NRCAM, NREP, NRK, NRP2, NRSN1, NSD1, NUB1, NUDT1, NUDT21, NUDT9, NUP107, NUP188, NUP43, NUP62, NUP93, NUPR1, NUSAP1, OAS2, OAZ2, OCLN, OGFR, OGG1, OLA1, OLIG3, OMD, OR10J5, OR4M2, OR51S1, OR52B4, OR52R1, OR7G2, ORAI3, ORC4, OSBPL6, OVOL2, OXT, P2RY10, P4HA1, PABPC1, PADI4, PAFAH2, PAICS, PAK1, PALM, PAN3, PANX1, PANX2, PARP9, PATZ1, PAX6, PCBP3, PCDH9, PCDHA9, PCED1B, PCM1, PCNT, PCSK1, PCYT1A, PCYT1B, PDCD10, PDE1B, PDE2A, PDE4C, PDE8A, PDGFB, PDGFRA, PDGFRL, PDIA2, PDK1, PDLIM1, PDLIM4, PDPK1, PDZD11, PEBP1, PECAM1, PECR, PELI1, PEX11G, PFN2, PGK1, PGRMC1, PGS1, PHACTR2, PHEX, PHF19, PHLPP2, PHOX2B, PI3, PICALM, PIEZO2, PIGP, PIK3C2A, PIK3CA, PIK3CD, PIK3R1, PIK3R3, PIM1, PIN1, PIP4K2B, PITPNA, PITX2, PKD2, PKIG, PKM, PLA2G12A, PLA2G2D, PLA2G4E, PLAT, PLAU, PLCE1, PLCG1, PLD2, PLD3, PLEC, PLEK, PLEK2, PLEKHS1, PLGRKT, PLIN4, PLK1, PLK3, PLP1, PLPP3, PLSCR1, PLXNA1, PMM1, PMPCB, PNP, POC1A, POLA2, POLE, POLR1E, POLR1H, POLR2A, POLR2I, PON3, POTEA, POU2AF1, PPA1, PPARA, PPCS, PPFIBP1, PPID, PPIF, PPP1CA, PPP1R10, PPP1R15A, PPP1R16B, PPP1R1A, PPP2R3C, PPP2R5A, PPP2R5B, PPP3CA, PPP3CC, PPWD1, PRDM4, PRELID3B, PRIM2, PRKAB1, PRKAB2, PRKAR2A, PRKCB, PRKCD, PRKCSH, PRLR, PRM2, PRMT2IP, PRPF40A, PRSS58, PRUNE1, PSAPL1, PSAT1, PSIP1, PSMA6, PSMB1, PSMB3, PSMB9, PSMC1, PSMC4, PSMC6, PSMD1, PSMD2, PSMD3, PSMD4, PSMD6, PSMD7, PSMD8, PSME2, PSME3, PSMF1, PTDSS1, PTGER4, PTGES2, PTGFRN, PTGS1, PTGS2, PTK6, PTK7, PTPN13, PTPRG, PTPRS, PTPRU, PTX4, PUDP, PUM3, PXMP2, PXN, PYHIN1, QSOX1, RAB14, RAB1A, RAB35, RAB3D, RAB3GAP1, RABEP2, RAC1, RAC2, RACGAP1, RAD51, RAD51B, RAE1, RAF1, RALB, RAP1B, RAP2A, RAPGEF4, RARRES1, RARRES2, RASA4, RASD1, RASGEF1A, RASGRP3, RASIP1, RB1, RBAK, RBL2, RBM26, RBM39, RBM5, RBM8A, RBP1, RBPMS, RBX1, RCAN1, RDH11, RDH16, RELA, RELN, REPS2, REV3L, RFC2, RFC5, RGS2, RGS22, RGS5, RHOC, RIN2, RIPK2, RIPOR2, RIT1, RNASE4, RNASE6, RNASET2, RNF43, ROMO1, ROR2, RPA2, RPIA, RPL18A, RPL26, RPL26L1, RPL30, RPL37, RPL3L, RPL7A, RPS11, RPS2, RPS20, RPS25, RPS27A, RPS6KA3, RPS6KA4, RPS6KB1, RPS6KB2, RRAGC, RRAS, RRM1, RSAD2, RSKR, RSRC2, RSU1, RTN1, RUBCNL, RYR2, RYR3, S100A10, S100A3, S100A6, S100A8, S100B, S100P, SAFB2, SAMHD1, SAP30, SAT1, SCAMP4, SCAND1, SCD, SCGB1A1, SDC4, SDF4, SEC61A1, SELENBP1, SELENOM, SELENOW, SEMA3A, SEMA3B, SEMA3E, SEMA4A, SEMA4D, SENP2, SERPINA1, SERPINE1, SERTAD3, SEZ6L, SF1, SF3A3, SF3B6, SFPQ, SFRP2, SGCB, SGK1, SGO2, SGPP2, SGTA, SH2B2, SH2D2A, SH3BGR, SH3BP4, SH3YL1, SHC3, SHMT1, SHROOM2, SIAH1, SIDT2, SIGLEC1, SIK1, SIPA1L2, SIRT1, SLC11A1, SLC15A3, SLC16A7, SLC23A2, SLC25A10, SLC25A11, SLC25A13, SLC25A37, SLC25A46, SLC25A51, SLC25A6, SLC2A1, SLC2A2, SLC2A3, SLC30A9, SLC31A2, SLC33A1, SLC35A2, SLC35B1, SLC35B4, SLC35D1, SLC35D2, SLC39A10, SLC44A2, SLC49A4, SLC4A1, SLC4A7, SLC5A3, SLC6A1, SLC6A3, SLC7A1, SLC7A11, SLC9B2, SLITRK2, SLN, SLPI, SLU7, SMAD3, SMAD7, SMAD9, SMAGP, SMARCA4, SMC4, SMOX, SMPD1, SMR3B, SNAI2, SNN, SNRNP27, SNRPF, SNTB2, SOCS1, SOCS3, SOD2, SOS1, SOS2, SOX18, SOX9, SPAG7, SPAG8, SPARC, SPC24, SPINK2, SPINT2, SPIRE1, SPP1, SPRR1A, SPTAN1, SPTSSA, SQLE, SREBF2, SREK1, SRPRB, SRRM4, SRSF1, SRSF4, SRSF6, SRSF9, SSBP1, SSR1, SSRP1, STAP1, STARD6, STIL, STK17A, STK26, STK32B, STK4, STOML1, STX2, SUCLG1, SULT1C2, SULT4A1, SURF1, SVIL, SYNCRIP, SYNGR4, SYT11, SYT7, TACC3, TACSTD2, TAGLN, TANK, TAP2, TAPT1, TARP, TBC1D10A, TBC1D16, TBC1D24, TBX1, TCEANC2, TCHH, TCP1, TDO2, TECR, TEF, TENT4A, TEX13A, TEX15, TFAP2A, TFG, TFPI, TGFB1I1, TGFBR1, TGIF1, TGM2, THRSP, THSD7A, TIAL1, TIGD7, TIMM8A, TIMP3, TIPARP, TJP2, TK1, TLN2, TLR2, TLR3, TLR8, TM2D2, TM4SF1, TM7SF2, TMCC3, TMED10, TMED2, TMED3, TMED9, TMEM119, TMEM132A, TMEM237, TMEM45A, TMEM70, TMT1A, TNC, TNFRSF10A, TNFRSF10B, TNFSF11, TNFSF12, TNFSF13B, TNIK, TNK2, TNKS2, TNNC2, TNPO3, TNRC6A, TOB1, TOM1L1, TOMM70, TOR1AIP1, TP53I3, TP53INP1, TP63, TPM3, TPP2, TPSAB1, TPX2, TRA2A, TRAF4, TRAIP, TRAP1, TREM1, TREM2, TRIB2, TRIM16, TRIM21, TRIM25, TRIM29, TRIM49, TRIP13, TRPM1, TSC22D1, TSG101, TSPAN32, TTC24, TTC39B, TTN, TUBA1A, TUBA4A, TUBB2A, TUBB2B, TUBB3, TUBB4B, TUFT1, TWF1, TYROBP, TYRP1, UBE2A, UBE2D1, UBE2D3, UBE2G1, UBE2K, UBXN7, UCK2, UGCG, UGP2, UHRF1, ULBP2, UPF3A, UPP1, UROS, USP18, USP4, USP9X, UTRN, VASN, VDAC1, VDR, VEGFA, VEGFC, VEGFD, VGLL3, VIM, VIPR1, VMP1, VPS28, VPS4A, VSTM4, VTI1B, WARS1, WDHD1, WDR43, WDR83OS, WEE1, WHR1, WLS, WNT1, WNT11, WNT8A, WSB1, WT1, WWC1, WWP1, XAF1, XRCC3, XRN2, YARS1, YWHAE, ZBED6, ZBP1, ZC2HC1B, ZC3H13, ZC4H2, ZCCHC3, ZDHHC4, ZFP1, ZNF146, ZNF200, ZNF280D, ZNF32, ZNF367, ZNF395, ZNF467, ZNF518A, ZNF559, ZNF600, ZNF804A, ZNF827, ZSCAN18, ZSCAN25, ZWINT, ZXDB
